Source: Rummagene, which extracts columns of genes from supplementary tables. Genes are given as human symbols even where the study used another organism, and not in the table's order.

Genes (55): AKAP5 ARHGEF3 ASIC1 ATP1B1 ATP2A2 BCAN BEND6 BHLHE22 BMERB1 CALB1 CALM1 CALM3 CAMK4 CPNE8 CRYZL1 DAPK1 DLG3 DYNC1I1 EEA1 EPHA4 FABP3 GAS7 GATM GLS GPR37L1 GUCY1B1 ITPR1 JAKMIP1 KCNAB1 LIMCH1 MAP4 MBP NAP1L2 NCAM2 NEFL NRGN NRXN1 NUDT4 OLFM1 P4HTM PDIA6 PLCD3 PLEKHB1 PLXNA2 PTK2B RASGEF1A RBFOX1 RBM24 SCN4B SLC12A5 SNAP25 STIM2 WDR47 WSB1 ZCCHC12
Column: 42003_2018_277_MOESM6_ESM.xlsx-ALZ_Bioset_7-GSE28146
Caption: Supplementary Data 4

Genes (62): AKAP12 ALDH18A1 ARHGEF40 ARID4B BAZ1A BBX BLM CALD1 CARHSP1 CLIC1 COL5A2 COMMD8 CRNKL1 CSNK2A2 FHOD1 FZD3 FZD8 HIPK2 IL13RA1 IPO5 IQGAP1 KATNAL1 KCNK10 KDM1A LAMA4 MAP2K3 MAPK6 MKLN1 NAA15 NSD2 PAPOLA PDK3 PDLIM5 POLB PSMD6 PTBP1 PTPN21 PUM2 RAB3GAP2 RBL1 RBMS1 RBMS2 RHOBTB3 RIF1 RYBP SCLT1 SDC4 SGPL1 SLC25A37 SREK1 STAG2 SUPT4H1 TNIP2 TTF2 TXNRD1 UBE2H USP6NL XRCC5 XTBD1 YME1L1 ZFP36L2 ZNF585A
Column: 42003_2018_277_MOESM6_ESM.xlsx-ALZ_Bioset_7-Unnamed_6
Caption: Supplementary Data 4

Genes (89): ABI1 ACAT1 ACOT4 ADAM11 ADGRB2 AGAP3 AKAP7 ARPC2 ATP1A1 BCAN C1QTNF4 C8orf34 CAMK2A CAMTA2 CCDC191 CHN1 CLCN4 CMTM5 CORO7 CPLX1 CPLX2 DEGS1 DGAT2 DGKE EEPD1 EGFR FGF13 FXYD7 GAS7 GEMIN8 GLS2 GPLD1 GPR37 GRAMD1C GSTM1 ITM2C ITPA JPH3 KALRN KIFC3 LARP6 LGALS8 LMO7 LRFN5 LRRC49 MAP1A MATK MOXD1 NCALD NCDN NCOA1 NDRG2 NEFL NRGN NT5E NTF3 PCSK5 PDE2A PFKFB2 PLCXD2 PPP1R14C PTK2B RALGPS2 RASD2 RBFOX1 RFT1 RNF19A ROGDI RSPH10B RTN3 RTN4 SCG3 SCN3B SCN8A SEMA4D SH3BGR SHANK2 SLC26A8 SLC35F2 SLC4A4 SLCO1A2 SLCO1C1 TGFA TGFB2 TMEM127 TMEM38A WSB1 WSB2 ZDHHC23
Column: 42003_2018_277_MOESM6_ESM.xlsx-ALZ_Bioset_8-GSE15222
Caption: Supplementary Data 4

Genes (92): AAAS ABL1 ADAMTS1 AGO2 ARL6IP5 BLM BMP1 BZW1 CALD1 CBLL1 CDH23 CDK1 CDK2AP1 CDKN2C CEP85 COL5A2 CTNNAL1 DAPK3 DGKB DNMT3B DYSF E2F5 E2F6 ECT2 EFS ELK3 EMP1 ENAH ERCC1 ERI1 EXOC5 EYA3 FNTB FRMD5 FZD3 FZD6 GET4 ID4 INTS11 KCNK10 KCTD14 KDM5A LAMA4 LIMK1 LTBR MAD2L1 MAMDC2 MCL1 MSI2 NEU1 NIBAN2 NSD2 NUF2 OXNAD1 PAFAH1B2 PATJ PDS5A PPM1A PPP4R1 PPP4R2 PRTFDC1 PSIP1 RAD18 RHBDL3 RNF114 RNF168 RNF40 ROCK2 RRAS SCARB2 SCLT1 SGPL1 SHB SHC1 SLC39A1 SLC7A5 SLC7A8 SMC6 SMNDC1 SNX1 TMA16 TMEM129 TNPO1 TNS1 TOX4 TPBG URB2 VIM ZFP36L2 ZNF367 ZNF410 ZNF521
Column: 42003_2018_277_MOESM6_ESM.xlsx-ALZ_Bioset_8-Unnamed_6
Caption: Supplementary Data 4

Genes (83): ABHD6 ACOT7 ADD3 ARHGAP20 ARPC2 ATP2A2 B3GALNT1 BEND6 BID BMERB1 CALM1 CAMK2B CDS1 CHRM3 CLCN4 CRTAC1 CRYM DCLK1 DLG3 DYNC1I1 DZIP1 EFNB3 EIF4E3 EPHA4 ETV1 FAIM2 FAM107A FGF9 FRA10AC1 FTH1 FXYD6 GABRA5 GABRG2 GALNT14 GAS7 GATM GEMIN8 GLS GNAL GUCY1B1 HERC3 ITFG1 ITPR1 KCNAB1 KIFAP3 LARGE1 LGALS8 LIN7B LNX1 MGST3 MINDY3 MRAP2 MRPL48 MYCBP2 NDRG1 NKIRAS1 NPTX1 NRSN1 NRXN1 OXCT1 PAQR6 PKIB PLEKHB1 PPP1R14C PRNP RAB11FIP4 RBM5 RIMKLA RTN1 S100B SLC32A1 SNAP25 SNCA SNX14 SPOCK2 STMN2 TACC2 TCEAL1 TMEM59L TNIK WDSUB1 ZCCHC12 ZNF385B
Column: 42003_2018_277_MOESM12_ESM.xlsx-SCZ_Bioset_1-GSE21138
Caption: Supplementary Data 10

Genes (73): AFF3 ANP32E ARPP19 ASAP1 BAZ1A BBX CALD1 CCAR1 CDKN2C CDKN3 CDV3 CERK CISD2 CPNE3 DAPK3 ENAH FEN1 FHL2 FKBP10 GLCCI1 HDLBP HES1 HSPB1 INHBB KDM5A KIF5B KLHL24 LLGL1 LMNA MAP3K20 MAPKAP1 MAPRE1 MCL1 MDM2 MRPL44 MSI2 MYH10 NAA50 NFE2L2 NSUN4 PDK3 PDLIM5 PKM PPM1A PRTFDC1 PSMA3 PSMD8 PSME4 PTBP1 RAB3GAP2 RBMS1 RBP1 RHOBTB3 RPS6KA3 SESN3 SMC5 SNRPB SP1 STAG2 TAX1BP3 TMEM170A TPBG TTYH1 UBE2D3 UBE2T USO1 VAMP5 VCAN VIM XTBD1 YME1L1 ZDHHC3 ZFP36L1
Column: 42003_2018_277_MOESM12_ESM.xlsx-SCZ_Bioset_1-Unnamed_6
Caption: Supplementary Data 10

Genes (94): ABHD6 ACOT7 AKAP5 ALDH1L1 ARHGAP20 B3GALNT1 B9D1 C1QTNF4 CALM1 CALM3 CAMK2A CAMK4 CAMKK2 CHRM3 CLASP2 CLCN4 CRYM CTXN1 CXCL14 DCLK1 DLG3 DOK6 DYNC1I1 EFNB3 EIF4E3 ELMOD1 EPB41L3 EPHA4 EPHA5 ETV1 FABP3 FAM107A FGF13 FXYD6 GABRA5 GABRG2 GAS7 GDAP1 GLS GNAL GPM6A GRAMD1C GRIA1 GRIA4 GRM3 GUCY1B1 HPCA ITFG1 ITGB4 KCNAB1 KIFAP3 LARP6 LGI4 MAL2 MAOB MAP4 MBP MEF2C NCALD NDRG1 NELL1 NRSN1 NXPH1 OLFM1 PCLO PGM2L1 PLCXD2 PLPPR4 PLXNC1 PPP1R14C PRKCB RAB27B RBP4 RRAGB RTN3 SCG3 SCG5 SCN2A SCN3B SERPINI1 SEZ6L2 SH3BP5 SLC32A1 SLCO1A2 SNAP25 SNCA SRPK2 SUB1 TGFB2 TRPC1 WSB2 YWHAE ZCCHC12 ZNF385B
Column: 42003_2018_277_MOESM12_ESM.xlsx-SCZ_Bioset_2-GSE17612
Caption: Supplementary Data 10

Genes (68): ADAMTS9 ADGRG1 AKAP12 ANGPT2 ANGPTL4 ARL6IP5 ARPP19 BAZ1A BZW1 CASP7 CBFB CD93 CITED2 CLIC1 CMTM6 CTSC DGKB ELAVL1 EMP2 FGFRL1 FHL2 FKBP5 FRMD6 GMNN HILPDA HSPB1 IFITM1 IL13RA1 INPP5A IPO5 ITGB3BP KLF10 LBH MAFF MAP3K20 MCL1 MSI2 MTHFD2 MYH10 MYOF NFE2L2 PDLIM1 PDLIM5 PLIN2 PLOD2 PPP1R18 PTP4A1 PXN RASGRP1 RBMS2 RHOBTB3 SLC39A14 SLC39A6 SLC7A5 SYNCRIP TAGLN2 TGM2 TIFA TIMP1 TIPARP TNFRSF1A TNIP2 TNS1 TSPO TUBB6 VWF WLS ZFP36L1
Column: 42003_2018_277_MOESM12_ESM.xlsx-SCZ_Bioset_2-Unnamed_6
Caption: Supplementary Data 10

Genes (149): ABHD6 ABI1 ACOT7 ADAM11 ADORA1 AKIP1 ANKRD6 ARFGEF1 ARL3 ASAH1 ATP1B2 ATP6AP1 B3GALNT1 B9D1 BEX1 BID BMERB1 C1QTNF4 C8orf34 CACNA1A CALM1 CALM2 CALM3 CCDC30 CDS1 CHRM3 CIPC CLASP2 CLCN4 CLTA CNR1 COPS7A CPNE6 CRTAC1 CRYZL1 CTNNA2 CYCS DAPK1 DCLK1 DEGS1 DIS3L DLG3 DOCK9 DRC11 DYNC1I1 EEA1 EIF4E3 EPB41L3 EPHA4 FABP3 FAM110B FAM81A GABRG2 GALNT14 GAS7 GDAP1 GLS GPATCH4 GPD2 GPR155 GRIA4 GUCY1B1 HERC3 ICA1 ITFG1 ITGB4 ITPA ITSN2 KCNAB1 KCNIP2 KCTD4 KIFAP3 KIZ LENG8 LGALS8 LGI4 LIMCH1 LMO7 MAOB MAP7 MEF2C MGST3 MINDY3 NCALD NDUFA12 NDUFB9 NEFL NKIRAS1 NPTX1 NPY5R NRXN1 NXPH1 OLFM1 PDIA6 PFKM PKD1 PKIB PLCXD2 PLXNC1 PPP1R14C PPP1R3C PRLR PRNP RAB27B RBM5 RERG REV3L RIMKLA RIOX2 RIT2 RRAGB RTN1 RTN3 RTN4 RYR2 SCG3 SCN8A SLC15A2 SLC22A3 SLC32A1 SMARCA2 SNAP25 SNCA SNCB SNRPN SNX14 SOD1 SORL1 SPEG SRPK2 SSTR2 STIM2 STMN2 STMN3 STX7 SUB1 TAMM41 TMEM14A TMEM38A TMEM59L TNIK TRPC1 TTLL7 TUBB2A VGLL4 YWHAE ZBTB20 ZCCHC12 ZNF385B
Column: 42003_2018_277_MOESM12_ESM.xlsx-SCZ_Bioset_3-GSE53987
Caption: Supplementary Data 10

Genes (177): ABL1 ADAMTS9 AFF3 ALAS2 ANGPTL4 ANP32E ARL6IP5 ASAP1 ASF1A ASL BBX BLOC1S6 BUB3 BZW1 C18orf21 C3orf38 CA12 CAPRIN1 CASP6 CASP7 CCDC22 CCDC91 CCNG2 CDC5L CDH23 CDK12 CDKN1A CDKN3 CDV3 CERK CGGBP1 CISD2 CIT CITED2 COL18A1 COPZ1 CREB1 CTSC CUEDC2 DAPK3 E2F5 EAPP EHD2 ELAVL1 ELL2 ENO1 ENTPD1 ENY2 EPRS1 ERCC1 EXOC5 FEN1 FHL1 FHL2 GALNT2 GCFC2 GLCCI1 HILPDA HIPK2 HS2ST1 HSF2 ID4 IFITM1 INPP5A IPO5 ITGB3BP JADE1 KATNAL1 KCNK10 KDM5A KDM6B KIF22 KLF6 KLHL24 LBH LIMD1 LMAN1 LMNA LPAR6 LRRC41 LRRFIP1 LTBR MAD2L1 MAD2L1BP MAD2L2 MAFF MAP2K3 MAPRE1 MCL1 MRPL44 MRPL45 MYH10 NAA50 NAB1 NEDD9 NFKB2 NIFK ORC3 PARD6B PBDC1 PDCD4 PDK3 PDS5A PIH1D1 PKM PLOD2 POLB POLE3 PPM1A PPP4R2 PRKDC PRP4K PRPF18 PSMA3 PSMD6 PSMD8 PSME4 PTP4A1 RAB27A RAB3GAP2 RBM38 RBMS2 RBX1 RIF1 RIOK3 RLIM RNASEH2A SCARB2 SCLT1 SERP1 SF3A1 SHB SHC1 SKIDA1 SLC25A37 SLC39A6 SLC7A5 SMAD1 SMAD2 SMG8 SNX1 SNX2 SP1 SULF2 SUPT16H SUPT4H1 SYNCRIP TAX1BP3 TFDP2 TGM2 TIPARP TM4SF1 TNFRSF1A TNIP2 TNPO1 TOX4 TRMT10A TUBB6 TYMS UBE2D3 UBE2H UBE2T UNC45A USO1 USP6NL UTP15 VCAN WDR41 XRCC5 XRN1 XTBD1 YME1L1 ZDHHC3 ZFAND3 ZNF585A ZNF777 ZW10
Column: 42003_2018_277_MOESM12_ESM.xlsx-SCZ_Bioset_3-Unnamed_6
Caption: Supplementary Data 10

Genes (80): ACSL4 ANKRD6 ASAH1 ATP1A1 ATP1A2 ATP2A2 B9D1 BID CALB1 CALM1 CAMK2B CHRM3 CIPC CLASP2 CLCN4 CNR1 COA7 CORO7 CPNE6 CRTAC1 CRYZL1 CTNNA2 CYCS DCLK1 DLG3 DOK6 DYNC1I1 EIF4E3 EPB41L3 EPHA4 ETV1 FAM107A FGF13 GALNT14 GDAP1 GLS GPLD1 GRIA4 GUCY1B1 ITFG1 KCNAB1 KCTD1 LARGE1 LARP6 LGALS8 LGI4 LNX1 MAGEE1 MINDY3 MOXD1 NCAM2 NELL1 NKIRAS1 NPY5R NRXN1 NTRK2 NXPH1 PCDH20 PFKFB2 PIP5K1B PPP1R3C PRKCB PRNP RERG RTN3 RUNX1T1 SCG3 SCG5 SEMA6B SLCO1A2 SMARCA2 SNAP25 SNCA SNRPN SRPK2 SUB1 TRPM3 VGLL4 ZBTB20 ZNF385B
Column: 42003_2018_277_MOESM12_ESM.xlsx-SCZ_Bioset_4-GSE53987
Caption: Supplementary Data 10

Genes (64): ADAMTS9 AGO2 ANGPTL4 ARAF ARL6IP5 ARPP19 BBX BLOC1S6 CAPRIN1 CCNG2 CDKN1A CISD2 CITED2 COL4A1 COL4A2 CPSF2 CREM ECT2 EMP1 ENY2 FEN1 FGFRL1 FKBP5 GADD45G GCFC2 HILPDA HS2ST1 HSPB1 IFITM1 ITGB3BP LPAR6 MAFF MAPKAP1 MCL1 MSI2 NEDD9 NKAIN1 NSMCE4A PBDC1 PDCD4 PDS5A PLOD2 PPM1A PRP4K PXN RBM4 RHOBTB3 SDC4 SHC1 SLC2A1 SLC39A6 SYNCRIP TAGLN2 TIMP1 TIPARP TNFRSF12A TNFRSF1A TNPO1 TUBB6 TYMS UBTD2 XPO1 ZBTB44 ZFP36L1
Column: 42003_2018_277_MOESM12_ESM.xlsx-SCZ_Bioset_4-Unnamed_6
Caption: Supplementary Data 10

Genes (43): ABHD6 ACSL4 ALDH1L1 AQP4 ARGLU1 ATP1A2 CAMK2A CAMKK2 CARTPT CLASP2 COA7 DZIP1 FABP3 FGF9 FN3K GAS7 GATM GNAL GPR155 GRAMD1C KCTD1 MAOB MAPT MTUS2 NPTN NTRK2 PI16 PON2 PPP1R14C PRKCB PTPRD RAB27B RASGEF1A RIMKLA S100B SLC32A1 SLCO1A2 SLCO1C1 SMARCA2 SNRPN SSTR2 TGFB2 TNIK
Column: 42003_2018_277_MOESM12_ESM.xlsx-SCZ_Bioset_5-GSE53987
Caption: Supplementary Data 10

Genes (54): ANGPT2 ANGPTL4 ATP11B BNIP2 CAPRIN1 CARHSP1 CASP7 CD93 CDKN2C CGGBP1 CITED2 COL4A1 CPNE3 CTPS2 EMP1 EPHA7 EPRS1 FGFRL1 FNTB GMPS IFITM1 IQGAP1 ITGB3BP JADE1 KLHL24 LBH LPAR6 MTFP1 NKAIN1 PARD6B PDCD4 PDK3 PDLIM5 PDS5A PLOD2 PPM1A PPP4R2 PRKD3 RAB3GAP2 RAVER2 RHBDL3 RHOBTB3 SDC4 SEC24D SHB SMAD1 STAG2 TUBB6 UBE2D3 WIPI1 WLS XPO1 XRCC5 ZFP36L1
Column: 42003_2018_277_MOESM12_ESM.xlsx-SCZ_Bioset_5-Unnamed_6
Caption: Supplementary Data 10

Genes (40): ABHD8 AGAP3 AGT AIFM3 ALDH2 ANKRD13D APOE AQP4 BCAN CALY CAMK2G CPNE6 CSAD DGKE EEA1 FAIM2 FTH1 GABRA5 GPLD1 GRM3 GUK1 ITM2C MOXD1 MYCBP2 NUDT4 PHYHIP PKD1 PLXNA3 PRODH RAB11FIP4 RAB40B SEMA6B SFXN5 SLC48A1 SMARCA2 SNRPN THRA TRAF3 TRIM14 UNC5C
Column: 42003_2018_277_MOESM12_ESM.xlsx-SCZ_Bioset_6-GSE37981
Caption: Supplementary Data 10

Genes (47): ARAF BAZ2A BBX BLM C1S CALD1 CAPG CCL2 CDH23 CGGBP1 CMTM6 COL18A1 CTSZ ENAH ENO1 EXOSC9 FHOD1 FRMD6 INPP5A KLF10 LAMB2 LMAN2 MLEC NIBAN2 NSD2 ORMDL2 PARVA PCGF2 PKM PLOD1 POGK POLR2A PSME4 PTBP1 RHOBTB3 RNF40 SESN3 SLC25A37 SLC39A6 SLC3A2 SLC7A5 TNIP1 TSPAN6 TTYH1 TUBB6 ZFP36L1 ZYX
Column: 42003_2018_277_MOESM12_ESM.xlsx-SCZ_Bioset_6-Unnamed_6
Caption: Supplementary Data 10

Genes (165): ABAT ABCG2 ABTB3 ACBD3 AFF1 AFG2A AIF1 ALDH1L2 ANGPT2 ANKRD11 AP3M1 APBB1IP ARHGAP21 ARIH1 B2M BANK1 BBX BRWD1 C1QTNF3 CADPS CATSPER2 CCDC59 CCND1 CD40 CEP104 CEP350 CGN CHGB CHURC1 CNPY2 CNR1 COLEC12 CORO6 CPD CRACD CREBL2 CX3CR1 CYFIP1 CYP2E1 DDX11 DEFB1 DEMA1 DERL1 DTNA EDN1 EIF4EBP2 ENC1 ENSA ERLIN1 EXT1 FABP7 FLRT3 FLT1 FOXJ3 GAREM1 GIN1 GLS GNS GPATCH2L GPR22 GRK5 GUCY1A2 GYG1 HACD1 HBA1 HBB HBG2 HDDC2 HEXIM1 HLA-DRA HLF HSPA8 IGSF10 IL6ST INO80D JAK1 KCNB1 KCNIP1 KDM5A LAMB1 LAPTM4B LATS2 LCN8 LIAT1 LPAR6 LRATD1 LST1 MAP3K5 MCF2 MCPH1 MED21 MGA MKNK1 MLLT10 NAA15 NAV1 NDRG3 NEDD9 NF1 NFIB NKAPL NREP NUP42 NXPH1 OLFML3 OTUD7A PAK1 PAPPA2 PDE6D PDS5B PHF3 PID1 PKN2 PLAAT3 PROX1 PRPS1 PRRC2C PTGR1 RAB4A RASSF3 RBM25 RFC3 RGS10 RGS12 RIF1 RITA1 RNF213 ROBO2 SCAF11 SCAND3 SCLT1 SEZ6L SFXN4 SGPP2 SH3BGRL SLC16A10 SLC25A5 SLC2A14 SMC5 SNRNP48 SPART SPRY1 SSBP3 ST7 TAF3 TMTC1 TOB2 TOP1 TPGS2 TPP2 TXNL4B UBXN7 UCHL3 VCAN WFDC1 ZBTB21 ZBTB43 ZFP2 ZMAT3 ZMYM2 ZNF182 ZNF281 ZNF346 ZNF420 ZP2
Column: 42003_2018_277_MOESM12_ESM.xlsx-SCZ_Bioset_7-GSE4036
Caption: Supplementary Data 10

Genes (12): ANGPT2 BBX CCND1 KDM5A LPAR6 NAA15 NEDD9 RIF1 SCLT1 SMC5 VCAN ZNF281
Column: 42003_2018_277_MOESM12_ESM.xlsx-SCZ_Bioset_7-Unnamed_6
Caption: Supplementary Data 10

Genes (8): ABCA2 CALB1 FGF9 GPR37 NCAM1 PTPRD RAB3A WSB1
Column: 42003_2018_277_MOESM12_ESM.xlsx-SCZ_Bioset_8-GSE12654
Caption: Supplementary Data 10

Genes (6): ABHD6 ANKRD6 CMTM5 DZIP1 GPR37 SLCO1A2
Column: 42003_2018_277_MOESM12_ESM.xlsx-SCZ_Bioset_9-GSE21935
Caption: Supplementary Data 10

Genes (10): ANGPTL4 FAXDC2 HILPDA ID4 MCL1 PLOD2 TGM2 TM4SF1 TPBG TYMS
Column: 42003_2018_277_MOESM12_ESM.xlsx-SCZ_Bioset_9-Unnamed_6
Caption: Supplementary Data 10

Genes (25): ADGRB2 ATP1B2 BCAN BRINP2 FN3K FXYD6 GPM6A GPR37L1 ICA1 JPH3 KIFC2 LGI1 MAOB MTSS1 NXPH1 RETREG1 SCN4B SLC1A3 SLC4A4 SLC6A1 STMN3 TMEM132E TMEM59L TUBB2A UNC5C
Column: 42003_2018_277_MOESM12_ESM.xlsx-SCZ_Bioset_10-GSE63738
Caption: Supplementary Data 10

Genes (9): ADGRG1 ALG8 INHBB KLF10 REEP4 SLC7A8 TES TMEM129 ZNF281
Column: 42003_2018_277_MOESM12_ESM.xlsx-SCZ_Bioset_10-Unnamed_6
Caption: Supplementary Data 10

Genes (267): ABHD6 ACOT7 ACSBG1 ADAM11 ADD3 ADGRB2 ADGRB3 ADHFE1 ADORA1 AGAP3 AJAP1 AKAP7 AKIP1 ALDH1L1 ALDH2 ALDOC APC2 APOE ARGLU1 ARHGEF28 ASAH1 ASIC1 ASTN1 ATP1A1 ATP1A2 ATP1B2 ATP2A2 ATP6AP1 B3GALNT1 BCAN BEX1 BMERB1 BRINP2 CALB1 CALM1 CAMK2A CAMKK2 CAMKV CHN1 CNR1 COA7 CPLX1 CPLX2 CPNE8 CRACDL CRTAC1 CRYM CSAD CSDC2 CSGALNACT2 CTNNA2 CXCL14 DAPK1 DBI DEGS1 DIPK1A DLG3 DNM1 DOCK9 DSEL DTNB DYNC1I1 DZIP1 EEPD1 EGFR ELMOD1 EPB41L3 EPHA4 ETFRF1 ETV1 EXTL1 FABP3 FAIM2 FAM107A FAM110B FAM168A FGF13 FGF9 FILIP1 FKTN FMNL1 FTH1 FXYD6 FXYD7 GABBR1 GABRA5 GALNT18 GAS7 GATM GLRA2 GNAL GPD2 GPM6A GPR155 GPR176 GPR37 GPR37L1 GRAMD1C GRIA1 GRIA4 GRID1 GRM3 GUCY1B1 HERC3 HGSNAT HPCAL4 IDUA IGFBP5 IGSF11 ITFG1 ITM2C ITPR1 ITSN2 JPH3 KALRN KCNC1 KCNIP2 KCNJ6 KCTD1 KCTD4 KIF16B KIZ KLHL32 LARGE1 LGALS8 LGI1 LIN7B LMO3 LMO7 LNX1 LPIN2 MAP1A MAP4 MAP7 MAPT MAST1 MBP MDGA2 MEF2C MGST3 MINDY3 MLC1 MMP17 MOXD1 MRPL48 MTSS1 NCALD NCAM1 NCAM2 NCDN NCOA1 NDRG1 NDRG2 NDUFB9 NEFL NELL1 NKIRAS1 NMB NPTN NPY1R NPY5R NR3C2 NRGN NRXN1 NRXN2 NT5E NTRK2 NXPH1 OLFM1 OXCT1 PAQR6 PCDH20 PCLO PDE2A PDIA6 PGBD5 PHYHIP PIK3IP1 PIP5K1B PITPNM1 PKIB PLAAT3 PLCD3 PLEKHB1 PLXNA2 PLXNC1 PNCK PNKD PPP1R13B PPP1R3C PRKCB PRNP PRODH PTPRD RAB11FIP4 RAB27B RAB3A RALGPS2 RALYL RAP1GAP2 RAPGEF5 RAPGEFL1 RASA3 RASD2 RBM24 RERG RETREG1 REV3L RIMKLA RTN1 RTN4 RUNX1T1 S100B SCG3 SCN2A SCN4B SCN8A SEMA6B SEMA6D SERINC1 SERPINI1 SHANK2 SHTN1 SLC15A2 SLC1A3 SLC22A17 SLC25A18 SLC35F2 SLC48A1 SLC4A4 SLC6A1 SMARCA2 SNAP25 SNCA SNRPN SORL1 SPARCL1 ST3GAL5 STIM2 STMN2 SUB1 SYBU SYNPR SYT17 SYT4 SYT6 TACC2 TBKBP1 TEX2 TGFA TGFB2 THRA TMCC3 TMEM14A TMEM268 TMEM59L TMEM80 TPST2 TRAF3 TRIL TRIM14 TRPM3 TSPAN7 TSPYL1 UNC5C ZBTB20 ZCCHC12
Column: 42003_2018_277_MOESM12_ESM.xlsx-SCZ_Bioset_11-GSE80170
Caption: Supplementary Data 10

Genes (247): ABCA8 ADAMTS9 ADGRG1 AFDN AFF3 AKAP12 ARHGEF40 ARL6IP5 ASF1A AXL BAZ1A BCL10 BGN BLOC1S6 BMP1 BNIP2 BUB3 C1S CA12 CALD1 CARHSP1 CASP7 CAV1 CAVIN2 CBFB CCDC91 CCND1 CDC34 CDK2AP1 CDKN1A CERK CGGBP1 CHST10 CHST14 CIT CITED2 CKAP4 CMTM6 CNOT6 COL18A1 COL4A1 COL4A2 COL5A2 CREB1 CRNKL1 CTNNAL1 CTPS2 CTSC CUX1 CXXC5 DGKB DNASE1L1 DNMT3B DOT1L E2F8 ECI2 EDNRA EFS EHD2 EHD4 ELK3 ELL2 ELMOD2 EMD EMP1 ENO1 ENTPD1 EPB41 EPHA7 ERRFI1 EXOSC9 EZH2 FBL FBXO10 FGFRL1 FHL1 FKBP10 FKBP5 FLNC FN1 FRMD6 FXYD5 FZD6 FZD8 GALNT2 GCNT1 GCNT2 GINS4 GLCCI1 GLMP GTPBP2 H2AX HES1 HILPDA HIPK2 HS2ST1 IER2 IFITM1 INCENP INPP5A IPO5 IQGAP3 ITGA1 ITGB1 KATNAL1 KCNK10 KCTD5 KDM1A KIAA0040 KIAA0319L KIF20A KLF6 L3MBTL3 LAMA4 LAS1L LHFPL6 LIMS1 LMNA LOX LPAR6 LRRFIP1 LURAP1L MAD2L1 MAMDC2 MAP3K20 MAPKAPK3 MCM7 MDFI MDFIC MDM2 MFAP4 MKLN1 MLEC MRPL44 MTFP1 MYD88 MYH10 MYOF NAB1 NCAPD2 NEDD9 NES NEU1 NFKBIB NKAIN1 NOTCH1 NSMCE4A NUDT5 ORMDL2 OTULINL OXNAD1 PARVA PATJ PAXIP1 PBX3 PCBP4 PDK3 PDLIM1 PDLIM5 PHF2 PIGM PLAT PLOD2 PMEPA1 POGLUT2 POLG PRKD2 PROS1 PRSS23 PSMD5 PSME1 PTPRF PXN QPRT RARG RBL1 RBMS1 RBP1 REEP4 RHOBTB3 RNF217 RPS6KA1 RPS6KA3 RRAS RRP1B RYBP SCARB2 SDC1 SDC4 SDE2 SERINC2 SERPING1 SESN3 SHC1 SKIDA1 SLC1A5 SLC2A1 SLC7A3 SLC7A5 SMAD2 SMC5 SMG8 SMNDC1 SNRPA SNRPB SNX1 SOX11 SREK1IP1 SRSF4 STK38L STK40 SUPT16H SYDE1 TACC3 TAF5 TAGLN2 TARS1 TEX30 TFDP2 TGFB1I1 TIFA TIMP1 TINF2 TIPARP TM4SF1 TNFRSF12A TNS1 TOR1AIP2 TPBG TRIM33 TSPAN6 TSPO TTC9C TTYH1 TUBB6 UBE2H UBE2T UCK2 VASP VCAN VRK1 WDR41 WIPI1 WWC3 ZFP36L1 ZNF521 ZYX
Column: 42003_2018_277_MOESM12_ESM.xlsx-SCZ_Bioset_11-Unnamed_6
Caption: Supplementary Data 10

Genes (19): ADGRB2 ALDH1L1 ARHGEF28 ATP1B2 BCAN EGFR EPB41L3 GALNT14 ITPR1 JPH3 LIMCH1 MEF2C NXPH1 PIK3IP1 PLCD3 PLXNC1 RETREG1 SCN4B SYT17
Column: 42003_2018_277_MOESM12_ESM.xlsx-SCZ_Bioset_12-GSE80170
Caption: Supplementary Data 10

Genes (20): AFDN ARHGEF40 BMP1 CXXC5 EFS EHD2 EMP1 FBXO10 IER2 IFITM1 LAMA4 LHFPL6 MAP3K20 NOTCH1 PRC1 SHROOM3 SNRPB TFDP2 TIMP1 TNS1
Column: 42003_2018_277_MOESM12_ESM.xlsx-SCZ_Bioset_12-Unnamed_6
Caption: Supplementary Data 10

Genes (72): ABHD6 ACOT7 ACSL1 ACSL4 ADD3 AGAP3 AKAP19 ALDH1L1 ANKRD13D AQP4 ATP1B2 BEND6 BRINP2 C1QTNF4 CACNA1B CALB1 CAMKV CPLX1 CPLX2 CRACDL DLG3 DNM1 DSEL EGFR ELOVL4 FABP3 FGF9 GEMIN8 GLS GLS2 GNAL GPM6B GPR176 GPR37L1 GRM4 KCNAB1 KCNC1 KCNH4 KIZ LGI4 LIN7B MAST1 MBP MMP17 NDRG2 NEFL NMB PDE2A PGM2L1 PI16 PIK3IP1 PITPNM2 PLXNA3 RAB27B RAB3A RAPGEF5 RASD2 REV3L RUNX1T1 SFXN5 SLC6A6 SLCO1C1 SORL1 SPARCL1 SPOCK2 STMN2 SUB1 SYT17 SYT4 TAMM41 VGLL4 ZCCHC12
Column: 42003_2018_277_MOESM12_ESM.xlsx-SCZ_Bioset_13-GSE92874
Caption: Supplementary Data 10

Genes (44): ABCA8 ARPP19 CDKN2C CERK DNMT3B ENAH EPB41 FGFRL1 FHL1 FOXK2 HS2ST1 IER2 KDM1A KDM6B KLF10 KLF6 L3MBTL3 LBH LIMK1 LOXL1 MAFF MAP2K3 MDFIC MTFP1 MTHFD2 NKAIN1 NXPH4 PCBP4 PDLIM5 POLB RAI14 RPS6KA1 SESN3 SLC1A5 SLC7A6 SNRPB SOX11 SPDL1 SPINDOC STAG2 TCOF1 TIFA UBE2H UCK2
Column: 42003_2018_277_MOESM12_ESM.xlsx-SCZ_Bioset_13-Unnamed_6
Caption: Supplementary Data 10

Genes (36): ACSBG1 ADCY8 ADHFE1 ALDH1L1 ALDOC ANKDD1A ANO3 ASTN1 ATP1B2 BEX1 CTXN1 DGKE FAM168A GDA GPR155 GPR37L1 GRM1 IBTK IGSF11 ITGB4 KIRREL3 LGALS8 LNX1 NEFL NT5E PAQR6 PIK3IP1 PLEKHB1 PLXNA2 RUNX1T1 SERINC5 SERPINI1 SH3BP5 SLC4A4 SPARCL1 UNC5C
Column: 42003_2018_277_MOESM12_ESM.xlsx-SCZ_Bioset_14-GSE25673
Caption: Supplementary Data 10

Genes (35): AFF3 CENPK CHMP1B COL4A1 COL4A2 CTSC DNMT3B EPB41 ERI1 FNTB GINS4 IFITM1 JADE1 KLF6 LAMA4 LPAR6 MAPK6 NOTCH1 PATJ PCGF2 POLB RASGRP1 RBL1 RHOBTB3 RIOK3 RLIM ROCK2 SMAD2 SMC5 TGFB1I1 UBE2G1 WWC3 YME1L1 ZFP36L1 ZNF423
Column: 42003_2018_277_MOESM12_ESM.xlsx-SCZ_Bioset_14-Unnamed_6
Caption: Supplementary Data 10

Genes (7): BGN CRKL EHD2 LOXL1 LURAP1L SLC7A5 TGFB1I1
Column: 42003_2018_277_MOESM12_ESM.xlsx-SCZ_Bioset_15-Unnamed_6
Caption: Supplementary Data 10

Genes (97): ACSBG1 ADCY8 ADGRB2 ADGRB3 ANKRD6 ATP1B1 ATP1B2 BEX1 BHLHE22 BMERB1 CACNA1B CPLX2 CRTAC1 DIPK1A DOK6 EFNB3 EGFR EPHA4 EPHA5 FABP3 FAIM2 FAM168A FILIP1 FRY FXYD7 GABRG2 GLRA2 GPR155 GRAMD1C GRIA1 GRIA2 HPCA HPCAL4 IGSF11 JPH3 KALRN KCNJ6 KLHL32 LGI1 LIMCH1 LMO3 MAL2 MAP1A MAP7 MAPT MAST1 MGAT5B MMP24 MOXD1 NAP1L2 NCALD NCAM1 NDRG1 NRSN1 NRXN1 NRXN2 OLFM1 PCLO PER3 PGM2L1 PIP5K1B PON2 PPP1R13B PTPRD RAB11FIP4 RAB3A RAPGEFL1 RBM24 RERG RETREG1 RTN1 SCG3 SCN2A SCN3B SCN8A SEC14L2 SEMA6D SERPINI1 SEZ6L2 SH3BP5 SLC12A5 SLC22A17 SLC32A1 SNAP25 SORL1 SPARCL1 ST3GAL5 STMN2 SYNPR TACC2 TGFB2 TMCC3 TMEM59L TUBB2A VAMP2 WDR47 ZCCHC12
Column: 42003_2018_277_MOESM12_ESM.xlsx-SCZ_Bioset_16-GSE40102
Caption: Supplementary Data 10

Genes (50): BNIP2 CAVIN2 CCL2 CCND1 CD93 COL5A2 CXXC5 DGKB DYSF E2F8 EHD4 ERRFI1 FHL1 FKBP5 FRMD6 GADD45G GCNT1 IFITM1 IL13RA1 LMAN1 LMNA LRRFIP1 MAMDC2 MTAP MTHFD2 NES NFKB1 NOTCH1 NSUN4 PBX3 PDCD4 POGLUT2 PRSS23 PSMD5 RAB34 RASGRP1 RBMS1 RHBDL3 SHC1 SHROOM3 SLC7A3 SMAD1 STC2 SULF2 TES TMEM39A TTYH1 VCAN VCL ZFP36L2
Column: 42003_2018_277_MOESM12_ESM.xlsx-SCZ_Bioset_16-Unnamed_6
Caption: Supplementary Data 10

Genes (27): ADAM11 CALM3 CAMKK2 DAPK1 DRC11 DSEL ETFRF1 FAM110B GABRA5 GRIA1 GRIA2 GRIA4 GRM1 GRM3 KCNJ6 LGI1 MAST1 MTSS1 MYCBP2 NRXN1 PLCD3 PPP1R3C RUNX1T1 SPARCL1 SYT17 TTLL7 WDR47
Column: 42003_2018_277_MOESM8_ESM.xlsx-BPD_Bioset_1-GSE58933
Caption: Supplementary Data 6

Genes (15): CMTM6 CXXC5 EAPP ERRFI1 FHL1 LIMS1 LPAR6 MDFI MFAP4 SHB SNRPB SOX11 STK38L TNPO1 UCK2
Column: 42003_2018_277_MOESM8_ESM.xlsx-BPD_Bioset_1-Unnamed_6
Caption: Supplementary Data 6

Genes (8): ARHGEF40 CALD1 INTS11 MTHFD2 PROS1 QPRT VCL VIM
Column: 42003_2018_277_MOESM8_ESM.xlsx-BPD_Bioset_2-Unnamed_6
Caption: Supplementary Data 6

Genes (96): ABHD6 ACSBG1 ADCY8 ADGRB3 ADRA1D ALCAM ALDH1L1 ARPC2 ATP1B1 ATP1B2 ATP2A2 B3GALNT1 CACNA1A CALM1 CALM2 CCDC28B CHRM3 CLASP2 CLCN4 CLTA CPEB1 CYCS DCLK1 DEGS1 DIPK1A DLG3 DOCK9 ENOPH1 EPB41L3 EPHA5 ETV1 FABP3 FAM107A FGF13 FGF9 FRY GABRG2 GAS7 GBE1 GLS GNAL GSTM1 GUCY1B1 IBTK ITM2C ITPR1 KIFAP3 LGALS8 LIMCH1 MAPT MEF2C MINDY3 MLC1 MYCBP2 NAP1L2 NCOA1 NEFL NELL1 NPTN NRXN1 NTRK2 PDIA6 PPP1R13B PRODH PTPRD RAB40B RAPGEF5 RETREG1 RIT2 RTN1 RTN4 RYR2 SCG5 SEC14L2 SERINC1 SERPINI1 SH3BP5 SLC15A2 SLC25A23 SMARCA2 SMTN SNAP25 SNRPN SORL1 SRPK2 STX7 SUB1 TMEM14A TMEM80 TRPC1 TSPYL1 TTLL3 TUBB2A WASF1 WDR47 WSB2
Column: 42003_2018_277_MOESM8_ESM.xlsx-BPD_Bioset_3-GSE5392
Caption: Supplementary Data 6

Genes (670): AAAS ABCA8 ABL1 ACTN4 ADAMTS1 ADAMTS9 ADGRG1 AFDN AFF3 AGO2 AKAP12 ALAS2 ALDH16A1 ALDH18A1 ALG10 ALG8 ALKBH4 ALKBH5 ANGPT2 ANGPTL4 ANKS1A ANP32E ANPEP APLF ARAF ARF6 ARHGAP11A ARHGEF40 ARID4B ARL6IP5 ARMC1 ARPP19 ASAP1 ASCC2 ASCC3 ASF1A ASL ATP11B AXL BAZ1A BAZ2A BBX BCL10 BGN BLM BLOC1S6 BMP1 BNIP2 BRIX1 BRMS1 BUB3 BZW1 C14orf93 C18orf21 C19orf53 C1S C3orf38 CA12 CAD CALD1 CAPG CAPRIN1 CARHSP1 CASP6 CASP7 CAV1 CAVIN2 CBFB CBLL1 CBLN1 CBX1 CCAR1 CCDC22 CCDC91 CCL2 CCND1 CCNF CCNG2 CD93 CDC34 CDC5L CDCA7 CDH23 CDK1 CDK12 CDK2AP1 CDKN1A CDKN2C CDKN3 CDT1 CDV3 CENPK CENPM CEP85 CEP97 CERK CGGBP1 CHMP1B CHST10 CHST14 CISD2 CIT CITED2 CKAP4 CLIC1 CMTM6 CNOT11 CNOT6 COL18A1 COL4A1 COL4A2 COL5A2 COMMD8 COPZ1 COQ8B COX16 CPNE3 CPSF2 CPXM2 CRABP2 CRB3 CREB1 CREM CRKL CRNKL1 CSNK2A2 CTDSP1 CTNNAL1 CTNND1 CTPS2 CTSC CTSK CTSZ CUEDC2 CUX1 CXXC5 DAPK3 DDX17 DDX39A DDX56 DGKB DHX38 DNASE1L1 DNASE2 DNMT3A DNMT3B DOT1L DRG2 DUSP11 DYRK3 DYSF E2F5 E2F6 E2F8 EAPP ECI2 ECT2 EDNRA EFS EHD2 EHD4 EIF2B2 ELAVL1 ELK3 ELL2 ELMOD2 EMD EMP1 EMP2 EMP3 ENAH ENO1 ENTPD1 ENY2 EPB41 EPHA7 EPRS1 ERCC1 ERG ERI1 ERRFI1 EXOC5 EXOSC9 EYA3 EZH2 FAF2 FAM53C FANCA FAXDC2 FBL FBXL12 FBXO10 FBXO21 FEN1 FGFRL1 FHL1 FHL2 FHOD1 FKBP10 FKBP5 FLNA FLNC FN1 FNTB FOXK2 FOXO4 FRMD5 FRMD6 FXYD5 FZD3 FZD6 FZD8 GADD45A GADD45G GALNT2 GCFC2 GCNT1 GCNT2 GDAP2 GEMIN5 GET4 GINS1 GINS3 GINS4 GLCCI1 GLMP GMFG GMNN GMPPB GMPS GNG11 GTF3C1 GTPBP2 H2AX H3C7 HBP1 HDLBP HES1 HEXB HILPDA HIPK2 HMG20B HMGCL HS2ST1 HSF2 HSPB1 ID4 IER2 IFITM1 IL13RA1 INCENP INHBB INIP INPP5A INTS11 IPO5 IPO7 IQGAP1 IQGAP3 ITFG2 ITGA1 ITGB1 ITGB3BP IWS1 JADE1 KATNAL1 KCNK10 KCNN1 KCTD14 KCTD5 KDM1A KDM5A KDM5B KDM6B KIAA0040 KIAA0319L KIF18A KIF20A KIF22 KIF23 KIF5B KLC4 KLF10 KLF13 KLF6 KLHL24 L3MBTL3 LAMA4 LAMB2 LAS1L LBH LCA5 LGALS1 LHFPL6 LIMD1 LIMK1 LIMS1 LIN54 LIX1L LLGL1 LMAN1 LMAN2 LMNA LOX LOXL1 LPAR6 LRRC41 LRRC75A LRRFIP1 LRRFIP2 LTBR LURAP1L LYAR MAD2L1 MAD2L1BP MAD2L2 MAFF MAMDC2 MAP2K3 MAP3K20 MAPK6 MAPKAP1 MAPKAPK2 MAPKAPK3 MAPRE1 MCL1 MCM2 MCM5 MCM7 MDFI MDFIC MDM2 METAP2 MFAP4 MKLN1 MLEC MMP19 MND1 MPLKIP MRPL44 MRPL45 MRPL51 MSI2 MTAP MTFP1 MTHFD2 MVB12A MYBL2 MYD88 MYH10 MYO9B MYOF NAA15 NAA50 NAB1 NCAPD2 NEDD9 NES NEU1 NFE2L2 NFKB1 NFKB2 NFKBIB NIBAN2 NIFK NKAIN1 NOTCH1 NPAT NSD2 NSMCE1 NSMCE2 NSMCE4A NSUN4 NUDT5 NUF2 NUP155 NUP214 NXPH4 ORC3 ORMDL2 OTULINL OXNAD1 PABPC4 PAFAH1B2 PAN3 PAPOLA PARD6B PARP4 PARVA PATJ PATL1 PAXIP1 PBDC1 PBX3 PCBP3 PCBP4 PCGF2 PCNA PDCD4 PDCL PDK3 PDLIM1 PDLIM5 PDS5A PHF2 PHF8 PIDD1 PIGM PIH1D1 PKM PLAT PLIN2 PLOD1 PLOD2 PMEPA1 POGK POGLUT2 POLB POLE2 POLE3 POLG POLR2A PPHLN1 PPM1A PPP1R18 PPP4R1 PPP4R2 PPP4R3A PRC1 PREB PRKD2 PRKD3 PRKDC PROCR PROS1 PRP4K PRPF18 PRPF38B PRSS23 PRTFDC1 PSIP1 PSMA3 PSMD5 PSMD6 PSMD8 PSME1 PSME4 PTBP1 PTP4A1 PTPN12 PTPN21 PTPRF PUM2 PXN QPRT RAB27A RAB32 RAB34 RAB3GAP2 RAD18 RAD54L2 RAI14 RARG RASGRP1 RAVER2 RBBP5 RBL1 RBM15B RBM38 RBM4 RBM47 RBMS1 RBMS2 RBP1 RBPJ RBX1 REEP4 RHBDL3 RHOBTB3 RIF1 RIOK3 RLIM RMND5B RNASEH2A RNF114 RNF168 RNF217 RNF40 RNLS ROCK2 RPS6KA1 RPS6KA3 RRAS RRP1B RUFY1 RWDD4 RYBP SAXO6 SCARB2 SCLT1 SDC1 SDC4 SDE2 SEC24D SERINC2 SERP1 SERPING1 SESN3 SF3A1 SGPL1 SHB SHC1 SHROOM3 SKIDA1 SLC1A5 SLC20A1 SLC25A37 SLC2A1 SLC39A1 SLC39A14 SLC39A6 SLC3A2 SLC47A1 SLC7A3 SLC7A5 SLC7A6 SLC7A8 SMAD1 SMAD2 SMAD4 SMARCA5 SMC5 SMC6 SMG6 SMG8 SMNDC1 SNRPA SNRPB SNX1 SNX2 SOX11 SOX7 SP1 SPC25 SPDL1 SPINDOC SREK1 SREK1IP1 SRSF4 SRSF9 STAG2 STC2 STK38L STK40 STT3B SULF2 SUPT16H SUPT4H1 SYDE1 SYNCRIP SYS1 TACC3 TAF1 TAF5 TAF6L TAGLN2 TARS1 TAX1BP3 TBC1D15 TCF19 TCOF1 TES TEX30 TFDP2 TGFB1I1 TGM2 THBD THG1L TIFA TIGD5 TIMP1 TINF2 TIPARP TLN1 TM4SF1 TMA16 TMEM129 TMEM14C TMEM170A TMEM39A TNFRSF12A TNFRSF1A TNIP1 TNIP2 TNPO1 TNS1 TOR1AIP2 TOX4 TP53 TPBG TRH TRIM33 TRMT10A TSPAN6 TSPO TSTD2 TTC9C TTF2 TTYH1 TUBB6 TWSG1 TXLNA TXNRD1 TYMS UBE2D3 UBE2G1 UBE2H UBE2Q2 UBE2T UBTD2 UCK2 UNC45A URB2 USO1 USP28 USP38 USP6NL UTP15 VAMP5 VASP VCAN VCL VEZF1 VIM VIRMA VRK1 VWF WAPL WDFY2 WDR36 WDR41 WIPI1 WLS WRAP53 WWC3 XBP1 XPO1 XPO4 XRCC5 XRN1 XTBD1 YME1L1 ZBTB44 ZC3H3 ZDHHC3 ZFAND3 ZFP36L1 ZFP36L2 ZFR ZNF219 ZNF281 ZNF367 ZNF410 ZNF423 ZNF521 ZNF585A ZNF646 ZNF777 ZW10 ZYX
Column: 42003_2018_277_MOESM8_ESM.xlsx-BPD_Bioset_3-Unnamed_6
Caption: Supplementary Data 6

Genes (44): ABI1 ACOT7 ALDH1L1 APOE ATP1A2 ATP1B2 B3GALNT1 CALB1 CAMKK2 CLASP2 CLCN4 CRYZL1 DCLK1 EPB41L3 ETV1 FABP3 FAM107A FGF13 GABRA5 GABRG2 GLS GNAL GUCY1B1 ITFG1 ITPR1 KIFAP3 LGALS8 MLC1 NEFL NELL1 NRXN1 NTRK2 PDIA6 PIP5K1B RIT2 RTN4 SERPINI1 SMARCA2 SNAP25 SNCA SNRPN STMN2 SUB1 TMEM14A
Column: 42003_2018_277_MOESM8_ESM.xlsx-BPD_Bioset_4-GSE5392
Caption: Supplementary Data 6

Genes (16): ARL6IP5 ARPP19 CITED2 CREB1 FZD3 KCNK10 PSMA3 RPS6KA3 SDC4 SNX2 SYNCRIP TTYH1 UBE2D3 WDR41 YME1L1 ZFP36L2
Column: 42003_2018_277_MOESM8_ESM.xlsx-BPD_Bioset_4-Unnamed_6
Caption: Supplementary Data 6

Genes (46): ABI1 ACOT7 ALDH1L1 APOE ATP1A2 ATP1B2 B3GALNT1 CALB1 CAMKK2 CLASP2 CLCN4 CRYZL1 DCLK1 EPB41L3 ETV1 FABP3 FAM107A FGF13 GABRA5 GABRG2 GDAP1 GLS GNAL GUCY1B1 ITFG1 ITPR1 KIFAP3 LGALS8 MLC1 NEFL NELL1 NRXN1 NTRK2 PDIA6 PIP5K1B PRODH RIT2 RTN4 SERPINI1 SMARCA2 SNAP25 SNCA SNRPN STMN2 SUB1 TMEM14A
Column: 42003_2018_277_MOESM8_ESM.xlsx-BPD_Bioset_7-GSE5388
Caption: Supplementary Data 6

Genes (21): ANGPTL4 ARL6IP5 ARPP19 CCNG2 CITED2 CREB1 FZD3 KCNK10 PDK3 PSMA3 RPS6KA3 SDC4 SLC39A6 SNX2 SYNCRIP TNS1 TTYH1 UBE2D3 WDR41 YME1L1 ZFP36L2
Column: 42003_2018_277_MOESM8_ESM.xlsx-BPD_Bioset_7-Unnamed_6
Caption: Supplementary Data 6

Genes (11): GRM1 KCTD4 KIFAP3 MEF2C NTF3 PKIB PPP1R3C RALGPS2 RIT2 SLC32A1 SLCO1C1
Column: 42003_2018_277_MOESM8_ESM.xlsx-BPD_Bioset_8-GSE53987
Caption: Supplementary Data 6

Genes (7): ANGPT2 ARL6IP5 CA12 KLF10 LOXL1 MYH10 PDK3
Column: 42003_2018_277_MOESM8_ESM.xlsx-BPD_Bioset_8-Unnamed_6
Caption: Supplementary Data 6

Genes (7): AQP4 ATP1B2 CARMIL1 GRAMD1C PPP1R3C SLC4A4 SLCO1C1
Column: 42003_2018_277_MOESM8_ESM.xlsx-BPD_Bioset_10-GSE53987
Caption: Supplementary Data 6

Genes (17): ANGPTL4 BAZ1A CDKN2C CPNE3 CRKL EMP1 HIPK2 HSPB1 ID4 MTHFD2 PLOD2 PPM1A RAB27A RHOBTB3 TIPARP TUBB6 ZFP36L1
Column: 42003_2018_277_MOESM8_ESM.xlsx-BPD_Bioset_10-Unnamed_6
Caption: Supplementary Data 6

Paper: PMC6342824 (part 4 of 4)
